Paper: PMC12877202
Gene lists read by software from the paper's tables and supplementary files (Rummagene). Names were converted to human gene symbols, whatever the organism studied; row order is not kept.

Column: 41421_2025_861_MOESM6_ESM.xls-Cell_type_markers_all-Cell_type_markers_of_each_cell_type_in_NSCLC_samples
Genes (454): FNBP1, XBP1, FYN, COL11A1, DOCK9, ACSL1, EVA1C, ST6GAL1, EEF2, RIPOR2, BACE2, TSPEAR, ZNF385B, CFAP43, AGBL1, SHANK2, BCL2L11, MCOLN2, SLCO2A1, AOAH, MGAT5, ARHGAP24, POU2AF1, RAPGEF4, CD36, PTPRT, ST6GALNAC3, ACOXL, PKHD1L1, CFAP157, CACNB2, CROCC2, LMCD1, ALOX5, IKZF1, HSPG2, FTL, MT-CYB, UVRAG, ADAM28, PGC, RAB11FIP1, DLEC1, TAGLN, IL7R, ANKRD44, KSR1, SHANK3, CBFA2T3, LRRK2, POSTN, NBL1, NHSL1, TFRC, RALGPS2, TEX14, MT-CO3, SP140, HYDIN, MAGI3, LMO7, CFAP54, SEMA4A, PGM5, BPIFB1, MMRN1, ETV6, THBS1, CARD11, SPARCL1, P3H2, CRYBG1, LRRC23, CSF2RA, KIF2A, NCKAP5, NEBL, CNOT6L, FLT3, KRT7, SFRP2, PRKCH, ZNF331, SFTPA2, DNAH3, ANK3, SPAG17, FCRL5, SLC8A1, TIMP1, CAV1, PAX5, HLA-DPB1, ATP13A4, PRKCB, FMNL2, PPFIBP1, LAMA2, RHOJ, CELSR1, PTPRJ, NAV1, LUM, ZDHHC14, BCL11B, LDB2, ENPP2, RGL1, RCSD1, WWC1, COL4A2, HERPUD1, MUC4, PARP8, PALLD, SFTPA1, EPAS1, TENT5C, DUOX1, ERN1, VAV3, SLIT3, MEI1, CACNA2D2, GNG7, COL1A2, TBXAS1, EGR1, DNAAF1, MT-CO2, KCNMA1, ROS1, C3, PPP1R16B, RP1, CP, ATG7, ITGA3, COL4A1, ADAMTS9, KCNIP1, SPARC, APOE, PSAP, SHROOM3, TMEM132D, FLT4, SLC1A1, MYH11, IRF8, ADGRL2, FN1, CPVL, BAIAP2, DNAH11, NFASC, BIRC3, KIAA1217, LSAMP, MCF2L, FRMD4A, SKAP1, PLCG2, THBS2, RTKN2, FASN, LY75, MT-ND5, RANBP17, ANO2, SLC11A1, DNAH5, EEF1A1, DGKG, SYNPO2, AFF3, PECAM1, RELN, HS3ST2, ANGPT2, SERPINE1, CD55, FLT1, GALNT18, PTPRB, MEF2C, CLIC5, CCN1, ETS1, PDE4C, BMP2K, PDK1, ABCA3, SSH2, TBC1D8, RAB30, CD247, IDO1, CD96, TMSB4X, EGFL7, INPP4B, GRB10, GEM, SOD2, FKBP5, EMP2, DMXL2, SLC1A3, CEP128, MUC1, ABCA13, FTH1, TPT1, RBM47, SRGAP2, FCHO2, BHLHE40, HDAC9, THEMIS, CYP27A1, AEBP1, SNTB1, SFTPC, CTSD, KRT19, MUC16, PIK3R5, PALD1, DNAH6, FBXW7, GPNMB, KIAA1671, ITGA8, BANK1, RBPJ, VAC14, TIMP3, PPARG, NOTCH4, BMP1, SULF1, CAPN8, PACRG, MSR1, LDLR, ENTREP1, STAB2, PTPRC, DCDC1, ITGB6, SEMA6A, DNAH9, AKNA, PRDM1, RPL10, DNAH10, LDLRAD3, JAG1, PLEKHG1, CREB3L2, PDZRN3, OSBPL10, DCN, KIF26B, NTM, MYO5C, TACC2, SH3RF1, CAMK4, ITK, ITGA9, PIP4K2A, TRERF1, SLA, NID1, COL12A1, TMTC1, COL6A2, SORBS1, NEK10, ELN, PARP15, GPM6A, DNAH7, FOSB, SLC16A10, KHDRBS2, SCEL, CEP70, COL18A1, ADAM19, PDLIM3, ARFGEF3, MRTFB, ELF3, CD83, MMP14, ALPL, CCDC80, DNAH12, RCAN2, MYH14, ICAM1, MCAM, CERS6, PDE3B, FLNA, BICC1, DHFR, TPM2, ANKRD29, TMSB10, PDGFRB, CCSER1, RPLP2, TPD52, VCAN, RPLP1, CFAP299, RGS1, MZB1, COL5A2, MT-ND4, MS4A1, FMN1, IGFBP7, EPB41L5, CFAP46, CRISPLD2, EZR, LMOD1, RALGAPA2, SNX25, RPL28, TNC, TP53INP1, ACTA2, NIBAN1, CACNA1C, MT-ATP6, ST6GALNAC5, NFATC2, GPC6, COL1A1, FMO5, NEDD4L, TSPAN18, DOCK8, SMAD1, TBCEL, BGN, CALCRL, MECOM, MRC1, MMP2, CSPG4, BLK, POLG2, PATJ, KDM2B, CDH1, SCN7A, PEBP4, PLEKHG2, H1-10, STK32B, PROX1, MXRA5, SYTL3, ITGAX, LAMP3, STAT4, FCRL1, TMEM131L, CLNK, GPRC5A, CTSB, ARHGEF26, ARHGEF18, SCGB3A1, CD163, DOCK10, SLC34A2, COL6A3, PLPP1, NOTCH3, ERRFI1, CD68, ZNF831, CIITA, ZNF521, CLMN, COL5A1, GLIS3, KALRN, NPL, CCN2, PRKG1, AP2A2, ADGRV1, CD74, CDH11, MT-ND2, SULF2, MUC5B, RPL13, WDFY4, STK33, CCDC141, TMC5, MERTK, CPM, SLCO2B1, RORA, MICAL3, MT-CO1, ITPKC, TBX1, CALD1, SFTPB, TFCP2L1, RPL13A, MACROD2, GPC5, MT-ND1, VWF, FYB1, MYL9, LAMA3, SLIT2, COL3A1, SLC4A4, TPRG1, ARHGAP15, AGBL4, COBL, TXNDC5, ABR, SDK1, EBF1, MYRIP, INPP5D, COL6A1, MAP1B, IQCN, SGMS2, GLUL, COL4A3, VWA3A, CDHR3, TFPI, PREX2, STOX2

Column: 41421_2025_861_MOESM6_ESM.xls-Cell_type_markers_CAFs-Cell_type_markers_of_CAF_subtypes_in_NSCLC_samples
Genes (196): INHBA, ROBO2, PDGFRB, FMO2, GALNT17, KDM6B, NTRK3, LHFPL2, PRELP, CILP, SRRM2, TPD52, ACTG2, MYL9, SFRP4, PHLDB1, DCLK1, KIF26B, RFX8, NAV2, MMP14, EGLN3, SOCS3, SDK1, RYR3, GFPT2, CCN4, VEGFA, CSPG4, RFX2, NUMA1, HIF3A, ITGA8, BAIAP2, PDLIM5, SFRP2, ANXA1, COL4A1, FNDC1, TENM4, PDGFD, TP53INP1, SMOC2, FGFR1, PLSCR4, SMAP2, CADPS2, HRH1, COL4A2, H1-10, PLEKHH2, EEF1A1, ADAMTS9, ACTA2, TGFBR1, ATF3, TXNDC5, RGS5, MMP19, DCN, LMNA, COL11A1, CLMN, PCOLCE, PNISR, LIMCH1, KLF4, COL6A1, ITGA5, DOCK4, ARHGAP6, SORCS2, TIMP2, TIMP1, LUC7L3, HAS2, HECW1, GPRC5A, DEPP1, NKD2, NALF1, MMP11, ALDH1A3, LBH, FN1, FAT3, LMCD1, POSTN, JAG1, MAMDC2, PDLIM3, TMEM119, COL8A1, SEMA3D, ST6GAL1, GREM1, BHLHE40, IL1R1, CD74, NEBL, RCAN2, LAMA3, LENG8, FTL, COL1A2, CNN1, MXRA5, FAM13A, LUM, CELF2, FBXO42, SPARC, MEI1, CA12, F3, SAMD4A, TXNIP, AEBP1, CEMIP, LOXL2, HPSE2, NEURL1B, TNC, ABI3BP, FRMD4A, SCN7A, NFASC, DHFR, CACNA1D, COL3A1, C7, COL18A1, MT-ND5, PRKCB, COL12A1, SMG6, FOSB, KCND2, PCDH7, DGKG, SERPINE1, MCAM, NR4A1, ABCA10, BAG3, ADCY3, ADGRF5, ISLR, ELMO1, MT-CO1, BMP5, NFATC1, ULK4, HECW2, BGN, NOTCH3, ADGRL3, CCBE1, EMP1, MEDAG, GNG7, C3, THBS2, HEYL, LAMA5, MYH11, ATN1, MFAP4, POU2AF1, COL6A3, PXN, KCNIP1, LRP1, SEL1L3, RYR2, ADGRB3, TNXB, DAAM2, DNM1, SCD5, COL1A1, ECE1, SEMA3A, CACNA1H, PDZRN4, KLHL6, RBMS3, THY1, ADARB2, FAM20C, ST6GALNAC5, ADAM12, NBL1, MMP2, NFATC2, SLC24A3

Column: 41421_2025_861_MOESM8_ESM.xls-Sheet1-Unnamed_2; 41421_2025_861_MOESM11_ESM.xls-SCI-Unnamed_2
Genes (152): IL16, EDN1, COL4A2, LTBP1, COL6A6, AGRN, SLIT2, SEMA3A, FARP2, COL5A3, FBLN1, COL4A1, B2M, ST6GAL1, LUM, ITGB2, ADAM28, EFNA5, VCAN, LGALS9, NID1, CCN1, GNAS, SPTAN1, SFTPD, SFTPA2, FGF7, LAMA5, NRG2, SEMA6A, MMRN2, C1QB, HLA-C, MMP2, MAML2, SEMA4D, HMGB1, C4BPA, IGF1, GNAI2, EFNB2, TIMP3, SIRPA, COL6A1, BMP1, GREM1, CCN2, CALM3, SEMA5A, NRG3, JAG1, ETV5, INHBA, FN1, THBS2, CCN4, COL6A3, SERPINA1, CDH1, COL18A1, NECTIN2, LAMA4, WNT5B, ANXA2, DCN, NTN4, SERPINE1, IGFBP4, ADAM12, THBS1, MRC1, LAMC1, SFTPA1, APP, PSAP, PSEN1, YBX1, NCAM1, COL5A1, COPA, BTLA, CCL21, CGN, FGF14, TGFB1, CD47, LTBP3, ANXA1, PDGFC, ADAM10, VCL, CALM1, HSPG2, HSP90B1, SEMA7A, SPON1, SERPING1, NAMPT, F13A1, LAMA2, ANGPT2, LAMA3, ADAM17, TIMP2, COL1A2, FABP5, SORBS1, COL4A3, ALCAM, LAMB2, LRIG1, LAMB1, WIF1, RTN4, COL1A1, A2M, MYL9, EFEMP1, FGF13, VWF, TGM2, COL14A1, CALM2, SLIT3, CXCL2, CD22, GAS6, CD58, CD38, HLA-A, COL3A1, COL6A2, FBN1, RELN, TLN1, BGN, VIM, SEMA3D, PAM, COL4A5, EDIL3, CD99, CD55, PDGFB, COL4A4, SPARC, FSTL1, C3, CD59, VEGFA, ICAM1, TFPI

Column: 41421_2025_861_MOESM8_ESM.xls-Sheet1-Unnamed_3; 41421_2025_861_MOESM11_ESM.xls-SCI-Unnamed_3
Genes (153): PTPRC, FAP, ITGB1, ITGB6, UNC5A, ERBB2, TNFRSF19, CD9, TEK, BMPR2, KCNQ1, SDC3, CD44, TNFRSF21, ITGB2, NOTCH1, TGFBR1, LRP5, PTPRJ, SIRPA, LAIR1, ITGA2, CD163, CADM1, CD46, SMAD3, CCR7, KDR, MERTK, TSPAN5, RXRA, ITGA3, CXCR4, NRP1, DDR2, ITGAV, DIP2A, LRP1, TLR2, C5AR1, CD247, GRM7, PTPRM, ITGA4, NOTCH2, PDE1A, CD96, FLT4, EPHB1, FLT1, KCNQ3, BCAM, NRP2, PLXNA2, ADCY7, PLXNB1, RYK, TIE1, ITGB5, CD74, CAV1, CD47, ENG, XCR1, IL6R, ITGA5, ADGRV1, ROBO1, ROBO4, SDC4, MYLK, AQP1, SCTR, EPHA4, DCC, TFRC, SCARB1, MUC1, ITGA1, IGF1R, IGF2R, CD2, ITGA9, LPP, CD36, ERBB4, KCND2, PLXNA4, ROBO2, PECAM1, LRP8, ADCY9, ITGAX, PLXND1, TNFRSF14, APP, CD22, ADGRE5, CD226, S1PR1, EGFR, ESR1, BMPR1A, NOTCH4, PTPRA, PTPRS, PLXNA1, RYR2, APLP2, AXL, COLEC12, CACNA1C, TGFBR3, PLXNB2, RHBDF2, INSR, DYSF, TSPAN14, BMPR1B, NCAM2, FZD4, ADGRL4, TGFBR2, GPNMB, HAVCR2, F3, EPHA2, PDGFRA, SORT1, CD6, ITGA6, ADGRG1, KCNJ15, UNC5B, TSPAN15, OCLN, FGFR1, CD99L2, LRP6, PDGFRB, PTPRK, PLXNC1, FGFR2, PTPRF, PILRB, MET, STAB1, EPHB4, CD93, STAB2, CELSR1, MRC2, CD69

Column: 41421_2025_861_MOESM11_ESM.xls-CellChat_v2-Unnamed_2
Genes (73): TENM4, JAG1, POSTN, ESAM, JAM2, NAMPT, PDGFC, LAMA5, TNXB, CDH1, CADM1, CD55, NCAM1, THBS1, OCLN, LAMA3, TGFB1, LGALS9, SEMA3D, COL1A1, SEMA4D, NECTIN2, WNT5B, BMP6, GAS6, LPAR1, C3, COL4A2, LAMA4, COL6A2, FN1, SEMA6A, PECAM1, COL4A5, NEGR1, COL4A1, PDGFD, FLRT2, SEMA3A, COL1A2, HMGB1, FGF7, COL6A6, CD6, SEMA5A, ICAM1, CD99, LAMA2, TENM3, LAMC1, CD46, TGM2, LAMB1, IGF1, LAMB2, CDH5, PDGFB, SLIT2, COL6A3, SFTPD, COL4A3, ANXA1, PTPRC, ANGPT2, COL6A1, EFNA5, PTPRM, COL4A4, VEGFA, APP, EFNB2, THBS2, COL3A1

Column: 41421_2025_861_MOESM11_ESM.xls-CellChat_v2-Unnamed_3
Genes (63): ESR1, NOTCH1, UNC5C, TNFRSF21, CD99L2, PILRB, PLXNB2, AXL, CD22, MERTK, ROBO2, FZD4, PLXNA4, CD99, FGFR1, PDGFRA, FLT1, PLXNA2, FPR3, PTPRC, NCAM1, OCLN, NCAM2, CDH5, NEGR1, ROBO1, FGFR2, NOTCH4, ADGRE5, SV2B, ADGRG1, PLXNB1, CD44, CD36, SORL1, RORA, CD226, ALCAM, NOTCH2, ADGRL2, UNC5B, CD74, PECAM1, ITGAL, EPHA4, PDGFRB, CD38, PLXNA1, IGF1R, CD47, CADM1, PTPRM, JAM2, ESAM, SDC4, JAG1, EPHA2, FLRT2, CXCR4, MRC1, CDH1, UNC5A, ADGRG6
